Gene lists read by software from the paper's tables and supplementary files (Rummagene). Names were converted to human gene symbols, whatever the organism studied; row order is not kept.

Genes (48): ALOX5AP, AQP9, BCL2A1, C3AR1, C5AR1, CCL20, CCL3, CCL3L3, CCL4, CCL4L2, CCR1, CD48, CD53, CLEC4E, CXCL8, CXCR4, CYBB, FCER1G, FCGR3B, GMFG, GPR84, HCAR3, IFI30, IGSF6, IL1A, IL1B, IRAK2, IRAK3, LAPTM5, LCP1, LCP2, LST1, NAMPT, OLR1, ORM1, PI3, PIK3AP1, PLAUR, PLEK, PROK2, PTGS2, PTPRC, SAMSN1, SGK1, SOD2, SRGN, TNFAIP6, TREM1
Column: 41598_2021_Article_92439.nxml--Symbol
Caption: genes selected as predictors during the cross-validation analysis, we calculated the average Jaccard similarity (0.8**2**)  Amniotic fluid cell free RNAs most predictive of time from amniocentesis to deliveryIGSF6CCR1FCER1GALOX5APCLEC4EIL1BCXCL8AQP9LCP2PI3PLAURPLEKBCL2A1CCL3CCL4CCL20SAMSN1TNFAIP6LAPTM5HCAR3GMFGCCL4L2CD53TREM1C3AR1CYBBFCGR3BIL1AOLR1MIR3945HGGPR84PROK2CD48PTGS2CXCR4CCL3L3NAMPTP1SOD2SRGNNCF1BPIK3AP1IRAK2LCP1ORM1LST1IRAK3SGK1LOC645965C5AR1NAMPTIFI30PTPRCNCF1C

Genes (1702): AARD, AARSD1, ABI2, ABI3BP, ABLIM1, ACADM, ACADSB, ACBD3, ACOD1, ACOT9, ACSL1, ACSL4, ACSL5, ACTB, ACTN1, ACTR2, ACTR3, ADA, ADAM8, ADGRE1, ADGRE2, ADGRE3, ADGRE5, ADGRG3, ADH1C, ADIPOR2, ADM, ADPGK, AEBP2, AFDN, AGBL5, AGGF1, AGTRAP, AHI1, AIF1, AIF1L, AJUBA, AKAP1, AKAP8, AKAP9, ALDH1A1, ALDH7A1, ALDOC, ALMS1, ALOX12, ALOX5, ALOX5AP, ALPL, ANAPC1, ANAPC15, ANKMY2, ANKRD17, ANKRD26, ANKRD40, ANPEP, ANXA5, ANXA7, ANXA9, AOAH, AP1S2, APBB1IP, APEX1, APH1B, AQP9, ARF4, ARFGAP3, ARFGEF3, ARHGAP11B, ARHGAP12, ARHGAP15, ARHGAP25, ARHGAP26, ARHGAP28, ARHGAP29, ARHGAP30, ARHGAP35, ARHGAP9, ARHGEF28, ARHGEF6, ARID2, ARID5B, ARL11, ARL4C, ARL5B, ARL6IP5, ARL8A, ARPC1B, ARPC2, ARPC3, ARPC4, ARPC5, ARRB2, ASAH1, ASAP2, ASCC3, ASF1A, ASH1L, ATF7IP, ATG3, ATG7, ATOH1, ATOSA, ATP13A3, ATP1B3, ATP2B1, ATP5MF, ATP6AP1, ATP6AP2, ATP6V0B, ATP6V0D1, ATP6V0E1, ATP6V1B2, ATP6V1C1, ATP8B1, ATRX, AZIN1, B2M, B3GNT3, B3GNT5, BAG1, BAIAP2L1, BARD1, BASP1, BATF, BATF3, BAZ1B, BAZ2B, BBS2, BCAT1, BCCIP, BCL2A1, BCL3, BCL6, BDP1, BEST1, BHLHE40, BICC1, BID, BIN2, BIRC3, BMS1, BNIPL, BPI, BPTF, BRD3, BRD8, BST1, BTG2, BTG3, BTRC, BUB1B-PAK6, C19orf38, C1R, C1S, C1orf116, C3AR1, C4orf17, C5AR1, C6orf132, C9orf72, CAB39L, CADM1, CADPS2, CAMK1G, CAMK2D, CAMP, CAMSAP1, CAMSAP2, CAP1, CAPNS2, CAPZA2, CAPZB, CARD16, CASP1, CASP4, CASP5, CASS4, CAV2, CBX5, CBX6, CC2D2A, CCAR1, CCDC107, CCDC186, CCDC191, CCDC200, CCDC34, CCDC43, CCDC6, CCDC71, CCL20, CCL22, CCL27, CCL3, CCL3L3, CCL4, CCL4L2, CCL5, CCL7, CCND1, CCNH, CCNL1, CCNO, CCR1, CCR5, CCR7, CCR9, CCRL2, CD14, CD164, CD177, CD1A, CD1C, CD22, CD274, CD2AP, CD300A, CD300H, CD33, CD37, CD38, CD44, CD48, CD52, CD53, CD58, CD63, CD68, CD69, CD74, CD82, CD83, CD86, CD93, CDC20B, CDC42, CDC42BPA, CDC42BPB, CDC42EP2, CDC42EP3, CDC42SE1, CDCA7L, CDIN1, CDK11B, CDKL5, CDKN1A, CDRT15L2, CEACAM1, CEACAM3, CEACAM6, CEACAM8, CENPB, CENPE, CENPU, CEP290, CEP350, CERS5, CETN2, CFAP210, CFAP53, CFAP90, CFB, CFL1, CFLAR, CFP, CGB5, CGN, CGNL1, CHD3, CHD4, CHD6, CHI3L1, CHI3L2, CHMP2A, CHMP4B, CHN1, CHST11, CHST15, CHST7, CIB1, CIMIP1, CIPC, CIT, CITED2, CIZ1, CKAP5, CKLF, CLEC12A, CLEC2B, CLEC4A, CLEC4D, CLEC4E, CLEC5A, CLEC7A, CLIC1, CLIC4, CLIC5, CLIC6, CLIP1, CLN3, CLPX, CMTM2, CMTM6, CNOT1, CNOT6, CNPY3, CNTRL, COA6, COG1, COL17A1, CORO1A, COTL1, COX17, COXFA4L3, CPD, CPQ, CR1, CR1L, CRCT1, CREM, CRTAP, CRTC2, CRYBG1, CRYM, CSF1, CSF1R, CSF2RA, CSF2RB, CSF3R, CSGALNACT2, CSH1, CSPP1, CSRNP1, CST4, CST7, CSTA, CSTF2T, CTBS, CTCF, CTDSPL, CTPS2, CTSA, CTSB, CTSC, CTSD, CTSL, CTSS, CTTNBP2NL, CUL3, CWC27, CXCL1, CXCL16, CXCL2, CXCL3, CXCL5, CXCL8, CXCR1, CXCR2, CXCR4, CYB5R4, CYBA, CYBB, CYP1B1, CYRIA, CYRIB, CYSTM1, CYTH4, CYTIP, DAAM1, DAD1, DAPK1, DAPK2, DBN1, DCDC2, DDIT3, DDIT4, DDX21, DDX39A, DDX42, DDX46, DDX60L, DEFA4, DEFB126, DENND1C, DENND2C, DENND5A, DGAT2, DHRS7, DHX15, DHX29, DHX32, DHX36, DIAPH3, DIP2C, DLG1, DNAAF11, DNAI4, DNAJB9, DNALI1, DNMBP, DNMT3A, DNTTIP1, DOCK1, DOCK10, DOCK2, DOCK8, DOCK9, DOK3, DRAM1, DROSHA, DSP, DTNB, DUSP1, DUSP2, DUSP6, DYNC1LI2, DYNC2I1, DYNLL2, DYSF, DZIP3, E2F3, EAF1, ECE1, EDN1, EDN3, EEF1A1, EFEMP1, EFHD2, EFNB2, EGR1, EGR2, EGR3, EHBP1, EHD1, EHF, EHMT2, EID1, EIF1, EIF3A, EIF4A3, EIF4EBP2, EIF4EBP3, EIF5B, ELL, ELMO1, EMB, EMD, EML1, ENAH, ENO1, ENO2, ENPP2, ENTPD1, ENTREP1, EPB41L4A, EPC2, EPN2, EPS8L1, ERBB2, ERC1, ERP44, ERVK3-1, ERVW-1, ESF1, ESRP1, ETDB, ETS1, ETS2, EVI2A, EVI2B, EXOC6B, EXOSC10, EXOSC4, EZH1, F13A1, FAM114A1, FAM149B1, FAM174B, FAM216B, FAR2, FARP1, FBXO11, FBXO32, FBXO6, FBXW4, FCAR, FCER1G, FCGR2A, FCGR2B, FCGR2C, FCGR3A, FCGR3B, FCHO2, FCN1, FDCSP, FERMT3, FFAR2, FGD6, FGR, FHIP2A, FHL3, FILIP1, FKBP3, FLI1, FLOT1, FLT1, FLVCR1, FMNL1, FMNL3, FMO2, FOLR1, FOLR3, FOS, FOXA1, FOXO3, FPR1, FPR2, FRAS1, FTH1, FTL, FTSJ3, FYB1, G0S2, G6PC1, GAB3, GABARAPL2, GADD45B, GAPT, GAPVD1, GBA1, GBP2, GBP5, GCA, GCH1, GCNT2, GCSAM, GGCT, GGT1, GID4, GIGYF2, GIMAP2, GJA1, GK, GK3, GKAP1, GLA, GLCCI1, GLIPR1, GLRX, GLT1D1, GLTP, GMFG, GNA13, GNAI2, GNAI3, GNB1, GNB2, GNG12, GNG2, GNL3, GNPDA1, GNPTG, GNS, GOLGA2, GOLGB1, GOLPH3L, GOPC, GPATCH4, GPCPD1, GPI, GPR108, GPR141, GPR183, GPR50, GPR65, GPR84, GPRC5A, GPSM2, GPSM3, GRAMD1A, GRB2, GRHL1, GRHL3, GRINA, GRN, GRPEL1, GRPEL2, GSDME, GSTO1, GTF2I, GTF2IRD2, GTF3C1, GTSF1L, H1-2, H2AC8, H2BC14, H2BC5, H2BC7, H2BC8, H2BC9, H3-3B, H3-5, H3C1, H4C2, H4C4, H4C5, H4C8, HAMP, HBEGF, HBG2, HBP1, HCAR2, HCAR3, HCK, HCLS1, HCST, HDDC2, HEBP2, HECTD1, HERC6, HES1, HEXB, HEXIM1, HFE, HIF1A, HIPK2, HLA-A, HLA-B, HLA-C, HLA-DOB, HLA-DPA1, HLA-DPB1, HLA-DQA1, HLA-DQA2, HLA-DRA, HLA-DRB1, HLA-E, HLA-F, HLA-G, HM13, HMGN3, HMGXB4, HNRNPH3, HPGD, HPSE, HS3ST3B1, HSD3B1, HSPA6, HSPB1, HSPB8, HTATSF1, HUWE1, ICAM1, ICAM3, ID4, IDH1, IDO1, IER3, IFI16, IFI30, IFITM2, IFNAR1, IFNGR1, IFNGR2, IFT22, IFT38, IFT81, IFTAP, IGSF6, IK, IKZF1, IL10, IL10RA, IL10RB, IL17A, IL17RA, IL18, IL18BP, IL18RAP, IL1A, IL1B, IL1R2, IL1RAP, IL23A, IL2RA, IL2RG, IL36G, IL36RN, IL3RA, IL4R, IL6, IL6R, IL7R, IMMP1L, IMPACT, IMPDH1, INAFM2, INHBA, INPP5D, INSIG1, IPCEF1, IPMK, IQCK, IRAK2, IRAK3, ITGA5, ITGAL, ITGAM, ITGAX, ITGB2, ITM2B, IVL, IVNS1ABP, IWS1, JAK1, JAML, JMJD7, JOSD1, JUP, KANK2, KANSL1, KAT14, KAT2B, KAT6B, KCNA4, KCNAB2, KCNE3, KCNJ15, KCNJ2, KCTD3, KDM1A, KDM5B, KDM6B, KHDRBS3, KIAA0232, KIAA0753, KIAA1217, KIF13B, KIF1C, KIF21A, KIF23, KIF3B, KLF10, KLF5, KLF6, KLHDC9, KLHL20, KLHL6, KLK12, KLK13, KLRB1, KMO, KMT2A, KNOP1, KPRP, KRT13, KRT15, KRT6B, KRT7, KRT78, KRTAP15-1, KRTAP26-1, KYNU, LACTB, LAIR1, LAIR2, LAMB3, LAMP2, LAMTOR5, LAPTM5, LAT2, LBH, LCE3D, LCE3E, LCP1, LCP2, LDB1, LDHA, LDHB, LGALS1, LGALS2, LILRA1, LILRA2, LILRA5, LILRA6, LILRB1, LILRB2, LILRB3, LILRB4, LIMK2, LIMS1, LIPN, LITAF, LMAN2, LMNB1, LMO3, LMO7, LNX1, LPCAT1, LPCAT2, LPGAT1, LRBA, LRG1, LRRC25, LRRC70, LRRCC1, LRRIQ1, LSM10, LSP1, LST1, LTB, LTF, LUC7L3, LY86, LY96, LYN, LYPD2, LYPD8, LYRM1, LYSET, LYSMD2, M6PR, MACC1, MACO1, MAD2L2, MAF, MAGED1, MAGI1, MAGI3, MAGT1, MAK16, MAN2B1, MAP2K3, MAP3K4, MAP3K8, MAP3K9, MAP4K5, MAPK8, MAPRE1, MARCKS, MAS1, MBD4, MCEMP1, MCL1, MCM3, MCM4, MCM7, MCOLN1, MCTP1, MCU, MCUB, MDFIC, MDFIC2, ME1, MECOM, MED23, MEFV, MEIS1, METTL23, MFAP1, MFNG, MFSD1, MFSD2A, MGA, MGAM, MID2, MILR1, MIMS1, MINAR2, MINDY2, MKNK1, MLKL, MLLT3, MMP1, MMP14, MMP19, MMP24-AS1-EDEM2, MMP8, MMP9, MNAT1, MNDA, MNS1, MOB1A, MOB3A, MORN5, MOSMO, MPDZ, MPEG1, MPHOSPH10, MPP1, MPRIP, MR1, MRC1, MRFAP1L1, MRPL45, MRPS7, MRTFB, MS4A3, MS4A6A, MSH6, MSI2, MSRA, MSRB1, MTA3, MTF1, MTHFD2, MTMR6, MTREX, MTURN, MUC20, MYADM, MYCBP2, MYD88, MYH10, MYL12BP2, MYO1C, MYO1F, MYO1G, MYO5B, MYO6, MYOCOS, MYOF, MYZAP, NAA35, NABP1, NAMPT, NAT10, NBEA, NBN, NBPF1, NBPF10, NBPF20, NBPF9, NCCRP1, NCF1, NCF2, NCF4, NCKAP1L, NCKAP5, NCOA2, NCOR1, NCR3LG1, NDUFAF4, NDUFV3, NECAP1, NEDD4L, NEK1, NEK7, NET1, NEU1, NFE2, NFIA, NFIB, NFIL3, NFKB1, NFKB2, NFKBIA, NFKBID, NFKBIE, NFKBIZ, NFYB, NHERF2, NIBAN2, NID2, NIN, NINJ1, NINJ2, NKG7, NLK, NLRC4, NLRP3, NMI, NOD2, NOLC1, NOP10, NPAS2, NPL, NPTN, NR1D2, NR2F2, NR4A3, NRIP3, NSRP1, NT5DC2, NTSR1, NUCLEOLIN, NUDT19, NUDT3, NUMB, NUP214, NUP58, NYNRIN, ODAPH, ODF2L, OGFOD1, OGFRL1, OLFM4, OLIG1, OLR1, OR10A7, OR10AG1, OR10H3, OR10J5, OR11H7, OR13C4, OR13F1, OR14A16, OR14A2, OR14K1, OR1E2, OR1L3, OR1N2, OR1S1, OR1S2, OR2A12, OR2AE1, OR2B6, OR2G3, OR2L8, OR2M3, OR2T3, OR2T6, OR2T8, OR4B1, OR4C13, OR4C46, OR4C5, OR4C6, OR4D6, OR4E2, OR4F15, OR4K1, OR4K2, OR4K3, OR4K5, OR4M1, OR4P4, OR4Q2, OR4Q3, OR51A4, OR51B6, OR51I1, OR51L1, OR52B6, OR52E8, OR52N5, OR5AN1, OR5AU1, OR5B17, OR5D14, OR5D18, OR5T2, OR5V1, OR6Y1, OR8B12, OR8J3, OR9A2, ORC3, ORM1, ORM2, ORMDL2, OSBPL1A, OSBPL9, OSM, OSTF1, OSTM1, P2RX1, P2RX4, P2RX7, P2RY13, P2RY14, P4HA1, PACS1, PADI4, PAG1, PAIP2B, PALLD, PALMD, PALS1, PAPSS1, PARD3, PARD3B, PARD6B, PARP2, PARVA, PARVG, PATJ, PATZ1, PAWR, PAXBP1, PBRM1, PCM1, PCMTD2, PDCD4, PDE4B, PDE7B, PDE8B, PDIA3, PDLIM7, PDS5B, PEAK1, PECAM1, PEG10, PFN1, PFN2, PGA5, PGAP6, PGK1, PGLYRP1, PGM1, PGS1, PHACTR2, PHACTR4, PHF10, PHF14, PHLDB2, PHLPP1, PI3, PIBF1, PID1, PIERCE1, PIK3AP1, PIK3C2B, PIK3CG, PIK3R5, PILRA, PIM2, PINK1, PIP4P2, PITPNA, PITX1, PKN2, PKP4, PLAC8, PLAG1, PLAU, PLAUR, PLCE1, PLCG2, PLEK, PLEKHA5, PLEKHB2, PLEKHG1, PLEKHO2, PLGLB2, PLIN2, PLK2, PLK3, PLK4, PLPP3, PLS3, PLSCR1, PLXDC2, PLXNB2, PLXNC1, PMP22, PNN, PNP, PNPLA1, PNPLA8, PNRC1, POF1B, POLR1C, POLR2L, POR, PPFIBP1, PPFIBP2, PPIF, PPIL6, PPL, PPM1N, PPP1R12A, PPP1R15A, PPP1R18, PPP1R9A, PPT1, PRB1, PRDM4, PRDM8, PREX1, PRKCB, PRKCD, PRMT5, PROK2, PRPS1, PRR13, PRR20G, PSAP, PSEN1, PSIP1, PSMA6, PSMA7, PSMB8, PSMB9, PSTPIP2, PTAFR, PTCD3, PTGER4, PTGR1, PTGS2, PTK2, PTK2B, PTPN13, PTPN14, PTPN21, PTPN22, PTPN3, PTPN6, PTPRC, PTPRE, PTTG1IP, PUM1, PWWP3B, PXK, QPCT, QSER1, R3HDM4, RAB11FIP1, RAB1A, RAB20, RAB21, RAB23, RAB29, RAB31, RAB32, RAB33A, RAB5C, RAB8B, RABGAP1, RAC2, RAD50, RAI14, RALB, RALBP1, RALGDS, RANBP17, RANBP9, RAP1B, RAP2C, RASA3, RASAL2, RASEF, RASGRP1, RASGRP4, RASL11B, RASSF2, RASSF3, RASSF9, RBBP4, RBBP7, RBBP8, RBM12, RBM25, RBM5, RBM6, RBMS3, RBSN, RCAN3, RCC2, RDH10, REL, RELB, RELCH, REPS1, RERE, RESF1, REST, RETN, RETREG1, RFC1, RFPL4AL1, RGL4, RGS18, RHOA, RHOG, RHOH, RILPL2, RIMOC1, RIPK2, RIPOR2, RIT1, RMND5A, RNASE1, RNASE2, RNASEH2A, RNASEH2B, RNASET2, RNF13, RNF130, RNF144B, RNF149, RNF169, RNF19B, RNF20, RNF214, RNF24, RNF39, ROCK1, ROCK2, ROR1, RP2, RP9, RPL37, RPN1, RPRD2, RPS23, RPSA2, RRAGC, RRAGD, RRP15, RRS1, RSF1, RSPH1, RTF1, RTF2, RTL10, RTN3, RTN4, RUBCNL, RYBP, S100A12, S100A2, SAA1, SAA2, SAMSN1, SASH1, SASH3, SAT1, SCAF8, SCAPER, SCEL, SCGB3A2, SDCBP, SDF2, SDHAF3, SDHB, SECISBP2L, SECTM1, SELL, SELPLG, SERBP1, SERPINA1, SERPINA3, SERPINB1, SERPINB3, SERPINB8, SERPINB9, SERPINE1, SESN3, SETBP1, SETD2, SF3A3, SF3B3, SFT2D1, SGK1, SGPP2, SGTB, SH2B2, SH2D4A, SH3BGRL, SH3BGRL2, SH3BGRL3, SH3BP5, SH3D19, SH3GL3, SH3GLB1, SH3PXD2A, SHKBP1, SHPRH, SHROOM3, SIGLEC10, SIGLEC14, SIGLEC5, SIGLEC7, SIGLEC9, SIRPA, SIRPB1, SIRPD, SIRT1, SIX1, SKA2, SLA, SLAIN2, SLAMF1, SLAMF7, SLC11A1, SLC11A2, SLC12A2, SLC15A3, SLC15A4, SLC16A10, SLC16A6, SLC22A4, SLC24A1, SLC25A13, SLC25A37, SLC28A3, SLC2A14, SLC2A3, SLC30A7, SLC36A4, SLC3A2, SLC43A2, SLC43A3, SLC6A6, SLC7A11, SLC7A5, SLC7A7, SLITRK1, SLK, SLTM, SMAP2, SMARCA1, SMARCA2, SMARCA4, SMARCC2, SMARCE1, SMC2, SMC5, SMIM29, SMPDL3A, SMURF2, SNAP23, SNAPC1, SNCG, SNN, SNRNP200, SNRNP40, SNX10, SOCS3, SOD2, SORL1, SOS1, SOWAHC, SOX2, SOX4, SOX9, SPA17, SPACA1, SPARCL1, SPCS3, SPI1, SPINK5, SPIRE1, SPPL2A, SPRR1A, SPRR1B, SPRR2A, SPRR2D, SPRR3, SPTAN1, SPTBN1, SQOR, SRA1, SREK1IP1, SRGAP1, SRGN, SRSF8, SRXN1, SSBP2, SSRP1, ST3GAL6, STAT3, STAT5A, STEAP4, STK38, STK39, STK4, STMN1, STN1, STOM, STON2, STRBP, STRN, STX11, STX17, STX4, STXBP2, SULT2B1, SYNE2, TAF1, TAF10, TAF15, TAF3, TAF9B, TAGAP, TAGLN2, TANC1, TANK, TAOK1, TAP1, TAPBP, TARP, TAS2R10, TAS2R13, TAS2R30, TAS2R46, TASL, TBC1D4, TBC1D9, TBXAS1, TCIRG1, TCP11L2, TCTN2, TDP2, TEAD1, TEKT2, TENT5C, TERF2, TEX2, TEX50, TFEC, TGFB3, TGFBR1, TGM2, THADA, THAP12, THEMIS2, THOC2, TIMP1, TINF2, TJP1, TJP2, TLE5, TLK1, TLL1, TLR1, TLR2, TLR4, TLR8, TM2D3, TM4SF19, TM6SF1, TMBIM4, TMBIM6, TMC6, TMED7, TMEM120A, TMEM140, TMEM154, TMEM167B, TMEM59, TMEM71, TMOD3, TMT1B, TNF, TNFAIP2, TNFAIP3, TNFAIP6, TNFAIP8, TNFRSF10C, TNFRSF1A, TNFRSF1B, TNFRSF9, TNFSF13B, TNFSF14, TNFSF15, TNFSF8, TNIP3, TNKS2, TNNC1, TNS3, TOB1, TOM1L2, TOMM34, TOP1, TOP2B, TOP6BL, TOR1A, TOX3, TP53BP1, TPGS2, TPP1, TPR, TPRA1, TRAF1, TRAK2, TRAPPC3, TREM1, TREML2, TREML4, TRIB1, TRIM2, TRIM28, TRIM44, TRIM49, TRIM49B, TRIM56, TRIM6, TRPS1, TSC22D2, TSPAN3, TSPY8, TSPYL4, TTC3, TTC9, TTLL5, TUG1, TULP3, TXN, TXNDC12, TYROBP, TYW3, U2SURP, UACA, UBE2G1, UBE2H, UBE2R2, UBE2W, UBE4B, UBL3, UBTF, UCP2, UGT1A10, UGT1A8, UNC119, UNC119B, UPB1, UPF2, UPK1A, URI1, USP11, USP17L10, USP22, USP25, USP48, USP53, USP6NL, UTP20, UTRN, VASP, VAV1, VAV2, VCAN, VDR, VGLL1, VKORC1, VMP1, VNN1, VNN2, VPS4B, VRK1, VSIG2, VSTM1, WARS1, WAS, WASF2, WASHC2A, WASL, WBP11, WBP2, WDHD1, WDR59, WEE1, WIPF1, WWC1, WWC2, WWTR1, XCL2, XPO6, YAP1, YLPM1, YOD1, YTHDC1, YY1, ZBTB39, ZBTB4, ZC3H12A, ZC3H13, ZC3H14, ZC3H6, ZDHHC18, ZEB1, ZEB2, ZFP36, ZFP36L1, ZFR, ZHX1, ZHX1-C8orf76, ZKSCAN1, ZMYM2, ZMYND11, ZNF121, ZNF146, ZNF185, ZNF254, ZNF267, ZNF326, ZNF430, ZNF431, ZNF438, ZNF462, ZNF562, ZNF608, ZNF675, ZNF704, ZNF827, ZNHIT6, ZNRF1, ZSWIM7, ZSWIM9, ZYX
Column: 41598_2021_92439_MOESM1_ESM.xlsx-AF_within24_Within24-After24_DE-SYMBOL
Caption: 1.25, q value < 0.1 of 2385 genes (1508 up-regulated and 877 down-regulated) (Table **S1**)  Supplementary Information 1

Paper: PMC8242007
